Paper: PMC10167476
Gene lists read by software from the paper's tables and supplementary files (Rummagene). Names were converted to human gene symbols, whatever the organism studied; row order is not kept.

Column: MSB-19-e11361-s012.xlsx-Dataset_EV6-Unnamed_2
Caption: of regulation (normalized delta beta values, Figs 1C and EV2B, and Datasets EV5 and **EV6**)  Dataset EV6  Click here for additional data file
Genes (25): RORA FILIP1L NSUN4 ZBTB17 SMAP2 NTRK3 KIF25 RORB GRM7 TAB2 RAB6B PRKCB ARL6IP4 MBNL1 GOLIM4 NID1 CASP14 CDH4 KIAA0040 FBXO41 COL27A1 ELN SPTBN1 ATG7 PALLD

Column: MSB-19-e11361-s012.xlsx-Dataset_EV6-Unnamed_6
Caption: of regulation (normalized delta beta values, Figs 1C and EV2B, and Datasets EV5 and **EV6**)  Dataset EV6  Click here for additional data file
Genes (15): EHMT2 HDAC4 SIK3 HYOU1 SNX11 CA3 ALDH3B2 ACIN1 RAP1GAP2 PCSK6 TBC1D15 GARRE1 CAPZB DYNC1LI1 GOLGA7

Column: MSB-19-e11361-s012.xlsx-Dataset_EV6-Unnamed_14
Caption: of regulation (normalized delta beta values, Figs 1C and EV2B, and Datasets EV5 and **EV6**)  Dataset EV6  Click here for additional data file
Genes (12): SLC24A5 TSPO GFUS TCERG1L SV2C SLC1A3 MEA1 TMEM232 NFE2L3 DPYSL3 VWCE NFATC1

Column: MSB-19-e11361-s012.xlsx-Dataset_EV6-Unnamed_18
Caption: of regulation (normalized delta beta values, Figs 1C and EV2B, and Datasets EV5 and **EV6**)  Dataset EV6  Click here for additional data file
Genes (8): SCGB1D4 SRC DNAI1 TBC1D17 KAZN TAFA5 KCNIP1 TMEM150A

Column: MSB-19-e11361-s012.xlsx-Dataset_EV6-Unnamed_22
Caption: of regulation (normalized delta beta values, Figs 1C and EV2B, and Datasets EV5 and **EV6**)  Dataset EV6  Click here for additional data file
Genes (12): ZP3 RETREG1 F7 ITPRIP NEXN NTM TRIM26 COL9A1 TBC1D22A MFSD12 GDF6 CERS4

Column: MSB-19-e11361-s012.xlsx-Dataset_EV6-Unnamed_26
Caption: of regulation (normalized delta beta values, Figs 1C and EV2B, and Datasets EV5 and **EV6**)  Dataset EV6  Click here for additional data file
Genes (17): MVB12B TMEM101 LRIG3 UPF1 NFKBIL1 EML3 ARHGEF10L PARVA CABLES2 PCNX2 NFATC2 CEP68 MAP2K3 RIMBP2 MGMT VWA8 TNFRSF8

Column: MSB-19-e11361-s012.xlsx-Dataset_EV6-Unnamed_30
Caption: of regulation (normalized delta beta values, Figs 1C and EV2B, and Datasets EV5 and **EV6**)  Dataset EV6  Click here for additional data file
Genes (8): BAHCC1 UFD1 CDH2 KNOP1 ANKRD55 GLI2 CTIF RFC4

Column: MSB-19-e11361-s012.xlsx-Dataset_EV6-Unnamed_34
Caption: of regulation (normalized delta beta values, Figs 1C and EV2B, and Datasets EV5 and **EV6**)  Dataset EV6  Click here for additional data file
Genes (8): MANBA CLEC14A WWC2 C1orf21 AKAP6 TNXB UNC50 PIGY

Column: MSB-19-e11361-s012.xlsx-Dataset_EV6-Unnamed_38
Caption: of regulation (normalized delta beta values, Figs 1C and EV2B, and Datasets EV5 and **EV6**)  Dataset EV6  Click here for additional data file
Genes (13): YWHAG DCP2 NCAPG2 BIRC7 MALRD1 HMCN1 SLC12A5 PCNX3 KIF17 RIMBP2 DAPK1 BCL7A POPDC3

Column: MSB-19-e11361-s004.xlsx-Dataset_EV3-Unnamed_2
Caption: Dataset EV3  Click here for additional data file
Genes (27): STAT1 TBC1D14 FKBP5 PIEZO1 SEPTIN5 SPNS1 PHOSPHO1 SND1 ZDHHC20 LPP PPFIBP2 IRF7 AIM2 TTYH3 IFIT3 OSM NFAT5 LAT TTC22 MNDA GSDMC DNAJC5B GPX1 EPSTI1 PSMA1 ARID5B CISH

Column: MSB-19-e11361-s004.xlsx-Dataset_EV3-Unnamed_10
Caption: Dataset EV3  Click here for additional data file
Genes (59): USP18 RSAD2 LAT GPX1 TRIM6-TRIM34 APOL6 SP140 GRK6 PSMA1 PLSCR1 SP100 PIEZO1 TTC22 OAS2 DALRD3 IRF7 ADAR CD244 MX1 GYPC FNDC3A PTK2B IFI27 SP110 RUNX1 GAS7 ARID5B CMPK2 PHOSPHO1 BST2 RPTOR MAZ AIM2 TLE3 NFAT5 STAT1 FKBP5 PPFIBP2 TRIM34 CISH IRF9 CD38 FGFBP2 LEPROTL1 EPSTI1 PPP2R5B OASL PARP9 IFIT3 GRB10 OAS3 RAB43 IFI44L SPNS1 SERINC5 CYSTM1 GTPBP2 TRIM22 OSM

Column: MSB-19-e11361-s004.xlsx-Dataset_EV3-Unnamed_14
Caption: Dataset EV3  Click here for additional data file
Genes (63): PRKCE NIBAN3 STXBP6 FAM53B RUSC2 EXOSC7 B3GNT8 KCNC4 ROCK1 TMPRSS2 IRF2 EFHD2 ANXA11 PLBD1 CMTM4 SLC11A1 SMAD9 CYS1 FNBP1 CDKL1 INPP5A ARHGAP26 FTCDNL1 APOBR DDX60 CYFIP2 TKTL2 ASAP1 BCL6 OAS1 NEGR1 FGD4 DAPK2 SP110 OAS2 EHD1 CCDC146 OSBPL1A QPCT PSMD1 ARMC9 NENF CD55 CREBBP EPSTI1 RPRD1B DENND1A GPR176 MAX PIK3R1 ANXA6 VOPP1 WIPF1 PCCA TPPP3 BAHCC1 CAMP KCNIP2 DOT1L TOM1L2 RSAD2 IL33R PACSIN2

Column: MSB-19-e11361-s004.xlsx-Dataset_EV3-Unnamed_18
Caption: Dataset EV3  Click here for additional data file
Genes (49): PHRF1 NLRC5 RUNX1 BST2 VRK2 PARP14 PLSCR1 CNR2 EPSTI1 RSAD2 KCNIP1 ADAR MX1 IFI44 CYSTM1 USP18 CIMAP1B SP100 TYMP IFIT3 IFIH1 LGALS3BP IRF9 IFITM1 IFI44L TTC7A IFI27 PLEKHG3 FKBP5 GRB10 PARP12 BTBD19 HELZ2 STAT3 OAS2 TRIM34 SLAMF1 CMPK2 KLHDC7B PARP9 ZFPM1 IRF7 TLE3 DDX60 PARP11 IFIT1 BCL11B TRIM22 MAD1L1

Column: MSB-19-e11361-s004.xlsx-Dataset_EV3-Unnamed_22
Caption: Dataset EV3  Click here for additional data file
Genes (59): KANK1 CDKL1 CLDND2 CHSY1 ABI3 GSE1 GMDS ANXA6 OASL MAST3 IFT54 DENND3 FAM53B GRAMD4 DPP9 AMZ2 WDTC1 STK10 GNS PRF1 NMUR1 CNP JARID2 TASP1 IQCE CCDC146 GNLY CDC42BPB CX3CR1 PFKFB4 PIK3R1 SLC11A1 MECOM EFHD2 RFFL ITPR1 GATAD2A TTC38 SDF4 BCL2L15 ADAM8 SLC15A4 PHKB MAPT LYST CXXC5 CD300A LARP4B CMKLR1 VGLL4 EXOSC7 LIN54 HEXD HELZ2 ATP2B4 NADK ZCCHC2 CYRIB TSPAN2

Column: MSB-19-e11361-s004.xlsx-Dataset_EV3-Unnamed_26
Caption: Dataset EV3  Click here for additional data file
Genes (58): SORCS2 INPP5A ARHGAP25 PPFIBP2 ATP6V1H PIK3IP1 PELI1 TBC1D14 GTF2E2 SP100 MX1 BRD1 PDE7A JAML RAB43 VMP1 GRB10 TRERF1 EPSTI1 IFIT3 TAPT1 BCL11B FKBP5 PTPN6 RSAD2 RGS10 VRK2 CMPK2 SART1 TLE3 MGAT4B ABLIM1 BAALC PLA2G6 CYB5D1 PCNT NOTCH1 PLSCR1 HIVEP2 DDX60 SHC1 SLAMF1 NRXN2 ELK3 BTBD19 PTK2B SMAD3 GYPC SPEF2 PARP9 CFDP1 IFIT1 ENPP6 DGKA GALM PPFIA1 PPCS IFI44L

Column: MSB-19-e11361-s004.xlsx-Dataset_EV3-Unnamed_30
Caption: Dataset EV3  Click here for additional data file
Genes (65): HEXD ZC3H18 SPIDR MAST3 FAM53B IL18RAP CIBAR2 PAM DBNDD1 VPS53 CNP PFKFB4 SLAMF8 NCOA7 PIK3AP1 PIK3R1 ABI3 PLOD1 ITPR1 EXOSC7 CX3CR1 JARID2 CLDND2 CXXC5 AMZ2 WNK2 FAH SDF4 TTC38 HELZ2 PHKB GNLY RHOBTB1 ZCCHC2 VGLL4 ATP2B4 CACNA2D2 OASL TXNIP SLC15A4 STK10 EFHD2 TMEM184B ITGB5 AKNA CALHM1 EIF3B FOXN3 KLHDC4 ARSA CD300A KANK1 ANO2 DNAH11 CYRIB CELSR1 NMUR1 CCDC146 TRIM44 GATAD2A MAPT ZEB2 NAV2 MBP MGAT5

Column: MSB-19-e11361-s015.xlsx-Dataset_EV9-Unnamed_2
Caption: samples from before and 4 weeks after H3N2 influenza challenge (Fig 4A, and Datasets **EV9**)  Dataset EV9  Click here for additional data file
Genes (14): PLCB1 MBD2 ABHD2 SUGCT SPATA6L IQGAP2 ARL6IP5 SSH2 KIF23 ATF6 COCH SSBP2 NSD3 RAC3

Column: MSB-19-e11361-s015.xlsx-Dataset_EV9-Unnamed_6
Caption: samples from before and 4 weeks after H3N2 influenza challenge (Fig 4A, and Datasets **EV9**)  Dataset EV9  Click here for additional data file
Genes (31): LETM1 ARHGEF10L XKR7 MYO1C ATG14 GP1BA HECW1 ARHGAP35 DDX60 TBX5 CAPZB MPP4 CALN1 DCDC2 AKR1C3 PARP8 ZDHHC3 WNK2 TTC32 TBC1D16 MEGF11 RFFL LENG8 JAKMIP3 FOXJ3 PDE3A KCNQ5 CBY2 NT5C2 ERN1 MAN1A1

Column: MSB-19-e11361-s013.xlsx-Dataset_EV10-Unnamed_2
Caption: before and 4 weeks after H3N2 influenza challenge (Fig 4A, and Datasets EV9 and **EV10**)  Dataset EV10  Click here for additional data file
Genes (30): HMBOX1 ANKRD50 HCFC1R1 UBXN11 ADGRL1 NBEAL1 SSH2 MBD2 EEF2KMT ATF6 C12orf56 RAC3 MAPK4 TDRD3 ABHD2 C1orf54 NUP85 SSBP2 KCP PRMT8 SPATA6L RARA HECW1 OLFM3 KIF23 CACNA2D3 PLCB1 ELFN1 CAMK2B GABRA5

Column: MSB-19-e11361-s013.xlsx-Dataset_EV10-Unnamed_6
Caption: before and 4 weeks after H3N2 influenza challenge (Fig 4A, and Datasets EV9 and **EV10**)  Dataset EV10  Click here for additional data file
Genes (34): FOXJ3 COL26A1 CALN1 CHFR SHISAL2B LETM1 ATG14 METTL22 CAMKK2 ELMO1 FAM163A ZDHHC3 ITGAE HECW1 ABCC4 MYO1C SLC9A1 TTC32 CAPZB DDX60 RBM24 CNTNAP2 USP25 ZFP41 CCDC47 MYO16 IFT88 PARP8 GDNF FZD10 SGSM3 ARHGEF10L CARMIL2 XKR7

Column: MSB-19-e11361-s002.xlsx-Dataset_EV1-First-Control
Caption: were seen at the time of first diagnosis compared with preinfection control levels (Dataset **EV1**)  Dataset EV1  Click here for additional data file
Genes (100): CHMP5 LGALS3BP TMEM123 USP18 ZNF496 IFIT1 EPSTI1 MX1 OTOF LY6E PLAC8 GTPBP2 MAD2L1BP RTP4 IFIT5 ZCCHC2 GALM RAB8A MT2A BST2 PML UBE2L6 XAF1 OASL IFI27 SCO2 NT5C3A OAS2 CASP10 HERC6 CMPK2 CREB3L2 RUBCN PSMA6 SAMD9 CYSLTR1 SLC3A2 ZBP1 DDX60L FBXO6 SP140 TRIM69 TRIM5 OAS3 CMTR1 TRIM22 TRIM38 TOR1B BLZF1 BRCA2 RSAD2 REC8 DHX58 IFIT2 HERC5 ISG15 KLHDC7B CNP SERPING1 PARP14 CCDC97 AGRN C2 PLSCR1 TDRD7 ZFYVE26 IFIH1 OAS1 IFIT3 IL1RN KIAA1958 SP100 ELF1 SAMD9L HELZ2 IFI16 IFI44 SPATS2L ABCA1 SHFL TIMM10 IFI6 IFITM1 DDX60 IFI44L PARP10 IRF7 PARP9 EIF2AK2 ATP13A1 SIGLEC1 EPHB2 RIGI IFI35 TRIM14 TMX2 SHISA5 RUFY4 PARP12 MOV10

Column: MSB-19-e11361-s002.xlsx-Dataset_EV1-Unnamed_4
Caption: were seen at the time of first diagnosis compared with preinfection control levels (Dataset **EV1**)  Dataset EV1  Click here for additional data file
Genes (100): PHOSPHO1 CERK GMCL1 CLEC9A RNF103 TESC MAPK8 TIGD3 RFX2 PHF20 BTBD7 CEACAM19 NUDT3 SMURF2 ISL2 ENTPD2 BRD8 MICAL2 RAB36 COQ8A CDC123 DNAJB5 ENKD1 AMPD2 RPGR KAT8 MAP7 UXT VPS51 PI3 CCNY ERGIC3 RAB11B EIF3K IL1RAP RFX3 TCTN1 TBL1X TBC1D14 RFLNB MPZL1 SHISA4 RELL1 CNTNAP3 TAF4 VPS37C BAIAP3 IMPA2 RAB40C HADHA UNC119B RPS6KA5 FBL MAPRE3 SEC61A2 EIF3F GNAQ CNTNAP3B BRICD5 TP53INP2 FAM204A NUDT5 CEP43 ASF1B KBTBD7 IGF1R CAMK1D MFNG ATG4B AGTPBP1 FAM168B GRAMD1C SERTAD2 JADE1 HVCN1 DRC12 NECTIN1 PIGX EIF3H STK11IP PTOV1 FUZ KPNA1 EIF3L ADGRE3 CCDC125 SKI SPSB3 BRI3BP WDR45 FAM107B RPN1 CD1C ATOSA TCP11L2 SCAP CFAP45 TBC1D17 INPP5K ALCAM

Column: MSB-19-e11361-s002.xlsx-Dataset_EV1-Mid-Control
Caption: were seen at the time of first diagnosis compared with preinfection control levels (Dataset **EV1**)  Dataset EV1  Click here for additional data file
Genes (100): NKD1 UBE2C ZBP1 CYSLTR1 AGRN TNFRSF17 CENPF CDC20 SPATS2L LY6E CMPK2 AURKB OASL IFIT1 KLHDC8B SERPING1 TXNDC5 BLZF1 JCHAIN RRM2 HERC6 TPX2 SP140 CLDND1 MRPS18B IFIT5 RAB8A OTOF ZBTB32 TOP2A ABCA1 IFI44 OAS2 IFITM1 LGALS3BP IFI44L USP18 KLHDC7B KIFC1 OAS3 C2CD3 CCR5 MYLIP OR52K1 HERC5 PKMYT1 MKI67 RSAD2 BUB1 MX1 TK1 EIF2AK2 CDCA7 XAF1 SSTR3 EZH2 IFI6 KIAA1958 NDC80 TRIM22 ZFYVE26 CDT1 ZCCHC2 GMNN MCM4 TIMM10 OAS1 IGLL5 GALM CCNA2 EPHB2 IFI27 TRIM14 IFIT3 SIGLEC1 BRCA2 MAD2L1BP ISG15 SHISA5 NEXN H2BC5 MOV10 KIF11 ZWINT MZB1 TMX2 DDX60 H4C8 TYMS CD38 NUSAP1 TRIM5 TRIM69 EPSTI1 NCOA3 IFIH1 FABP5 RTP4 HES4 REC8

Column: MSB-19-e11361-s002.xlsx-Dataset_EV1-Unnamed_10
Caption: were seen at the time of first diagnosis compared with preinfection control levels (Dataset **EV1**)  Dataset EV1  Click here for additional data file
Genes (100): NUDT3 CCNJL AGTPBP1 MBNL3 TMOD1 ST13 BLVRB FAM168B CCDC125 GATA1 TESC TP53INP2 WDR45 MXI1 STRADB BRI3BP UBL7 TSPAN5 CHMP4B GALNT1 PSMF1 BBOF1 HADHA EIF3K SELENBP1 RELL1 LGALS3 FUZ ALCAM FUNDC2 TAF1 CCNY TBC1D14 OPTN CCDC124 RAB11B KAT8 SNCA WDR13 PTMS NFIX TCP11L2 MIMS2 PRDX5 POLL MPP1 JAZF1 FIS1 EPB42 UBXN6 SLC8B1 AKT1S1 ODAD4 VPS51 SLC4A1 RAB3IL1 INPP5K SLC25A37 RPGR PLVAP IGF1R BCL2L1 SERF2 MICAL2 GNAQ SLC25A39 YBX3 OSBP2 TPGS2 BAG1 MAPK8 HAGH TANGO2 AMPD2 OAT SHISA4 FBXO7 CAMK1D BTBD7 TBC1D25 STK11IP ASCC2 HVCN1 ELOB FBXO9 HBB EMC3 MPC2 TAF4 EIF3L PPM1B SPATA6 GYPC KLF13 SLC9D1 PDZK1IP1 OR2W3 IMPA2 COPS3 ZBTB44

Column: MSB-19-e11361-s002.xlsx-Dataset_EV1-EarlyPost-Control
Caption: were seen at the time of first diagnosis compared with preinfection control levels (Dataset **EV1**)  Dataset EV1  Click here for additional data file
Genes (100): CDT1 ZC3H12D ICOS SPATS2 CD180 PLA2G15 SYNGAP1 S1PR3 INTS8 ABCG1 KIFC1 KYAT1 IRF4 PYGM PABPC1L MED31 FGFR1 TAS1R3 CCR9 BNIPL TP53BP1 SPACDR FAM222B ALPK3 RRM2 MYLIP STIL OR52K1 ANKRD55 RNF185 PSPN PARM1 RNF175 C2CD3 CES4A SREBF1 KIF11 SLAMF1 HDAC5 ARMCX2 MAML2 CENPE GOLPH3L SLC22A1 IGLL5 EFCAB12 TYMS INSL3 JCHAIN IFI27 ZBTB32 HID1 ATP6V0A1 ST3GAL6 CENPF EZH2 OSBPL10 ACVR2A LETM2 TBCK TOP2A NT5DC2 CDC20 TCEA3 PKMYT1 SCML4 LZTS3 TRAF3IP2 TPX2 TNFRSF13B GLI1 SEL1L3 FBXL16 SLF1 EPSTI1 MKI67 PTPRO SLC1A4 SSTR3 NUSAP1 CDCA7 ZNF202 MYL6B C1orf56 TNFRSF17 CDC42EP3 ITGA3 P2RX4 TXNDC5 ABCA1 SLC25A23 TK1 POU2AF1 HCN3 AP3M2 GPT2 MFGE8 LRRC37B CNKSR1 ANKRD36C

Column: MSB-19-e11361-s002.xlsx-Dataset_EV1-Unnamed_16
Caption: were seen at the time of first diagnosis compared with preinfection control levels (Dataset **EV1**)  Dataset EV1  Click here for additional data file
Genes (100): ARK2C ETV3 TSPOAP1 SLC26A2 SREK1 CLIC3 HIGD1A ARFRP1 NCAM1 HNRNPA0 STUB1 MEX3C DENND6A TBCB CCDC85B PER3 GK5 CMKLR1 SH3BP5 RNF6 NCR1 NUDT3 PDE4D MYBL1 SNX18 ZBTB16 IL2RB MBNL1 SNF8 ZBTB21 ENPP4 EDF1 PTGDR LATS1 SLMAP CNOT6L AUTS2 GNLY METRNL RHOU MYCL PRF1 CCL4 TAF1 TGFBR3 KCTD20 NEDD8 LSM14B SECISBP2L RCSD1 PRDX5 MATK ZBTB14 KLF9 PDK4 PFKFB2 KLF13 SPON2 G0S2 KLRF1 GNPTAB SH2D1B AKR1C3 KCTD10 CHST2 PPM1B KLRD1 LPCAT1 BRD1 NEIL1 SMAD7 SDE2 F2R TSSC4 SLC16A6 ZNF518A BORCS6 GOLGA8N KCTD18 CDC37 SLC30A5 ESRRA GSAP CD1D GZMB PDZD4 NMUR1 CREBZF PTPN11 S1PR5 HIC1 ZNF830 SH2D2A EAF1 WRNIP1 YTHDC2 DUSP2 CCNT2 TP53INP2 INIP

Column: MSB-19-e11361-s002.xlsx-Dataset_EV1-LatePost-Control
Caption: were seen at the time of first diagnosis compared with preinfection control levels (Dataset **EV1**)  Dataset EV1  Click here for additional data file
Genes (40): ZFC3H1 ITGA7 CD59 SETD5 GABBR1 OR52K1 TNFRSF17 SLC38A2 NUSAP1 TNRC6B MYLIP TXNDC5 JAK3 ELMO2 MSS51 NFKB2 KLHL6 SPACDR EFEMP2 PABPC1L NEMF ZBTB32 NCOA3 SCARF1 CCDC88A ZC3H6 ZWINT SREBF1 NFKBIZ MARS1 INTS8 JCHAIN TOP2A AKAP9 IRF4 CLEC1A CDC20 AQP3 PHF23 ETFBKMT

Column: MSB-19-e11361-s002.xlsx-Dataset_EV1-Unnamed_22
Caption: were seen at the time of first diagnosis compared with preinfection control levels (Dataset **EV1**)  Dataset EV1  Click here for additional data file
Genes (99): CDC37 B3GALT6 MAP2K1 KRABD5 ENOPH1 S1PR5 MTMR12 ADGRG1 NCAM1 RNF6 MC1R MEX3D PRF1 ZBTB16 ZNF57 STK26 EXO5 CMKLR1 C1orf21 PPM1L TMEM141 NMUR1 AUTS2 PER3 FASLG FAM50A PRPF31 RABL6 KLRD1 TSPOAP1 AGAP1 HIGD1A TKTL1 CLIC3 TAF1 MEX3C ARK2C PLVAP MYBL1 ZCCHC14 SPIN1 FAM53B GSAP TTC38 PDGFD KIR2DL1 TGFBR3 P3H4 KLF9 PRSS23 TBL3 ERBB2 PHLDB2 IL2RB KLRF1 TLE1 KCTD18 FGFBP2 AJM1 R3HCC1 TP53INP2 NCK1 MATK KRT10 ACADVL TCEAL3 CACNA2D2 SH2D1B HS6ST1 SOX13 BRD1 SPON2 MYLK GPATCH3 SH2D2A PDZD4 AKR1C3 ENPP4 ZBTB9 HOPX GZMB ZNF441 PDK4 ITGAV KCTD10 DLG5 PTGDR POLR3H TTC16 ZMYND11 PLEKHF1 ARHGAP35 CEP250 WRNIP1 F2R CLDND2 SDE2 SMAD7 FCRL6

Column: MSB-19-e11361-s010.xlsx-Dataset_EV2-First-Control
Caption: Dataset EV2  Click here for additional data file
Genes (100): TRIM69 SHISA5 CREB3L2 DDAH2 NT5C3A CD38 SAMD9 H2BC4 BCL2A1 SLC3A2 REC8 SIGLEC1 OAS2 OAS1 USP18 C2CD3 IFI44L LRFN1 MT2A IFIT2 TRIM5 IFIT5 IFI27 XAF1 DDX60L NMI HERC5 NTNG2 MKI67 ITPRIP GCC1 TMEM140 AKIRIN2 BUD31 IFI44 IL1RN ARHGEF11 OTOF IFI16 CYSLTR1 TDRD7 OAS3 SP100 RTP4 ZNF496 LY6E DDX60 PLSCR1 LGALS3BP CMPK2 BLZF1 RRM2 TMX2 GLRX OASL HERC6 IFI35 ZCCHC2 TIMM10 PARP12 MX2 EPHB2 GTPBP2 SPATS2L GALM IFI6 CNP MX1 IFIT1 RAB8A CHMP5 EIF2AK2 EPSTI1 IFIH1 CARD6 AGRN ISG15 PARP9 ZBP1 ZFYVE26 SP140 HELZ2 MYLIP ABCA1 DDIT3 DHX58 KLHDC7B RSAD2 H2BC5 SERPING1 IFIT3 RUFY4 IFITM1 TYMS CCDC97 KIAA1958 MRPS18B ELF1 IRF7 KCND1

Column: MSB-19-e11361-s010.xlsx-Dataset_EV2-Unnamed_4
Caption: Dataset EV2  Click here for additional data file
Genes (100): PHOSPHO1 ENTPD2 ADGRE3 AGTPBP1 EIF3E SLC46A2 CCNY FAM168B KCNC3 RPN1 UXT BRI3BP MAPK1 MICAL2 MFNG STK11IP SLC31A1 WDR45 RPS6KA5 CCDC125 ERGIC3 BRICD5 JADE1 RFX2 FBL PAPSS2 EIF3H SKI CD1C CNTNAP3 MATK SLC35E1 PPM1F TSPO UNC119B ELOB CAMK1D GNAQ SCAP EEF1B2 RAB40C RTN1 CDC123 FCGRT PTRHD1 CRTAP PPTC7 MAPK8 ASCC2 BAG1 SPSB3 VPS51 ALCAM VENTX EIF3K KAT8 BRWD3 RPGR KCNK6 MPZL1 ATP6AP2 TBC1D14 KBTBD7 SLC12A9 CPPED1 ODAD4 UBXN11 VPS37C NUDT3 IGF1R FAM204A TP53INP2 PARK7 CYBRD1 EIF3F CEP43 CCNJL MYG1 PGK1 HOPX EIF4B AHR SHISA4 EIF3L RFLNB HVCN1 RELL1 IL1RAP TIGD3 NUDT5 IMPA2 FUZ TCP11L2 ARHGEF40 PTAFR TESC HADHA AMPD2 RPL4 DNAJB5

Column: MSB-19-e11361-s010.xlsx-Dataset_EV2-Mid-Control
Caption: Dataset EV2  Click here for additional data file
Genes (100): TMEM140 CDC42EP3 IFIT1 CEACAM1 IL1RN MYLIP SCO2 BATF2 TRIM69 XAF1 NUSAP1 SERPING1 MAD2L1BP EIF2AK2 RAB8A IFIH1 ABCG1 AKIRIN2 POU2AF1 ZBP1 CD300A TK1 RRM2 CD38 KLHDC7B SHISA5 CDT1 LRFN1 H2BC5 KIFC1 ZBTB32 TRIM22 KCND1 NEXN OAS1 OAS3 OTOF IFI44 CENPF IFI44L CARD6 ZFYVE26 IFI27 IFI6 CYSLTR1 HES4 TMX2 IFIT2 KLHDC8B EPSTI1 IGLL5 OASL HERC5 TYMS OAS2 RSAD2 CDC20 JCHAIN SIGLEC1 ISG15 USP18 IFIT3 BUB1 SP140 MCM4 DDX60 KIAA1958 IFITM1 BLZF1 RTP4 IRF7 ZCCHC2 LY6E TDRD7 DDAH2 MX1 CMPK2 ABCA1 TPX2 MKI67 H4C8 MOV10 IQSEC1 HELZ2 HERC6 IFIT5 TRIM5 REC8 TXNDC5 MRPS18B C2CD3 LMO2 NTNG2 GALM MATCAP1 SPATS2L AGRN EPHB2 PKMYT1 SP100

Column: MSB-19-e11361-s010.xlsx-Dataset_EV2-Unnamed_10
Caption: Dataset EV2  Click here for additional data file
Genes (100): SLC4A1 SPATA6 SHISA4 HAGH OPTN TPGS2 ODAD4 FUNDC2 CAMK1D FIS1 GMCL1 UXT FOXO1 SPSB3 FUZ CHMP4B AMPD2 ASCC2 UNC119B VPS51 TESC MPP1 MICAL2 FBXO7 EPB42 KLF13 IGF1R SNCA MIMS2 FBL PPM1B WDR45 SLC25A39 MYG1 PGK1 AHCYL1 PRDX5 TSPAN5 RPGR EIF3H STK11IP SLC25A37 YBX1 CCNJL AKT1S1 OAT BAG1 GYPC BBOF1 PDZK1IP1 MXI1 TBC1D17 SELENBP1 STRADB PTMS CDC123 CCNY PSMF1 HBB RXRA TALDO1 NUDT3 EMC3 LGALS3 ELOB BRI3BP PPM1F TAF1 FAM168B RFLNB BLVRB SLC9D1 TMOD1 AZIN1 INPP5K OR2W3 BTF3 TP53INP2 EIF3L FBXO9 TBC1D14 ST13 SERF2 WDR13 XRN2 EIF3K CCDC125 SLC8B1 CCDC124 HADHA AGTPBP1 PTAFR MAPK1 YBX3 GNAQ TCP11L2 KAT8 UBXN6 BRD1 RELL1

Column: MSB-19-e11361-s010.xlsx-Dataset_EV2-EarlyPost-Control
Caption: Dataset EV2  Click here for additional data file
Genes (99): CENPE ABCA1 TOP2A KIF11 FANCI AIM2 TNFRSF13B IFI27 ICOS PRDX4 TNFRSF17 CERCAM KIFC1 IRF4 PHF19 CBFA2T3 LETM2 CDCA7 POU2AF1 ALPK1 PROK2 C2CD3 PRDM1 SMARCD3 C1QA CARD6 ELMO2 JCHAIN EZH2 CDC20 C1QB HDAC5 GLI1 RNF175 STIL CD180 ZCCHC2 SLC9A9 FAM222B OTOF ABCG1 TXNDC5 FGFR1 SPACDR LY6E IL15RA RRM2 PKMYT1 AMN1 MKI67 OASL TLR7 TYMS RRAS PLA2G15 AP3M2 LPP TPX2 TAS1R3 CARMIL3 MAMDC4 OAS1 EPSTI1 KLHDC7B COA6 RHOBTB2 ATP6V0A1 LIMK1 NT5DC2 SLC22A1 SLC1A4 NUSAP1 OR52K1 PTPRO MYLIP ADAP2 ST3GAL6 ZBTB32 CES4A ADRB2 CDC42EP3 SPATS2 CDT1 TRAM2 PHF21A INSL3 IQSEC1 TK1 LRRC37B RNF185 TLR5 GPT2 IFI44L P2RX4 HCAR3 IGLL5 SERPING1 PTTG1 CENPF

Column: MSB-19-e11361-s010.xlsx-Dataset_EV2-Unnamed_16
Caption: Dataset EV2  Click here for additional data file
Genes (100): B3GALT6 FOXO1 ARFRP1 SLC26A2 IRS2 BRD1 LBR IRF8 FBL STUB1 RHOU SECISBP2L MYBL1 TIMM13 LATS1 TBL3 SNRK KLF9 F2R TP53INP2 KIAA0513 ZNF146 SLC30A5 ZNF518A PDE3B HSD17B10 RANBP6 TAF1 NUDT3 TALDO1 CD1D TRMT13 METTL1 CREBZF DUS1L SLC25A6 LFNG EEF1D CARS2 TUBA4A KLF13 NDUFV1 KCTD20 RP2 VPS51 PTPN11 NR1D2 CCDC85B AZIN1 SLMAP CCDC186 SIVA1 CDC37 RBM3 SNX18 ATP5F1D SDE2 SREK1 HMGB1 INO80B MZT2B ARL6IP4 ZSCAN25 TSN YTHDF1 ACADSB TSSC4 DTX4 CCNT2 ESRRA HNRNPM PPM1B MYCL TSPAN13 INIP VSIR LSM14B PRDX5 CNOT6L PIK3R1 OAT GSTP1 PDK4 MEX3C EDF1 EIF3K WRNIP1 MBNL1 HNRNPA0 LY75 BORCS6 TSR3 YTHDC2 AAMP RCSD1 PRKAR1A ZBTB14 ZNF304 CCNJL DENND6A

Column: MSB-19-e11361-s010.xlsx-Dataset_EV2-LatePost-Control
Caption: Dataset EV2  Click here for additional data file
Genes (91): CARD16 NCOA3 CASP5 PHF21A ZC3H12D NT5DC2 TYMS PRR11 ZBTB32 MYLIP KIF11 SPACDR AP3M2 CST7 TMEM156 ITGA7 CES4A AKAP9 COBLL1 IGLL5 CDC20 EFEMP2 DYSF CD59 RECQL4 CCDC88A HCN3 PARM1 GLRX C1QA NARF MKI67 SETD5 PEX26 IRF4 SREBF1 CLEC1A RRM2 SLC1A4 CARD6 USB1 CDCA7 TIFA AIM2 KMT5A MFF GABBR1 DENND5B GOLGA1 CENPE SLC26A8 FBXW7 CACNA1E FANCI INTS8 ZWINT UBE2N TOP2A GYG1 GBP2 PIM3 FKBP11 SPATS2 POU2AF1 MSS51 TK1 SCARF1 CDT1 RRAS ELMO2 TXNDC5 C1QB TNFRSF13B TLR5 ALPK1 AQP3 JCHAIN FCGR1A PRDM1 NUSAP1 VPS9D1 GPR84 TPX2 PCYT1A NFKBIZ TNFRSF17 ZBTB7A SEL1L3 BUB1 GNRH1 CD274

Column: MSB-19-e11361-s010.xlsx-Dataset_EV2-Unnamed_22
Caption: Dataset EV2  Click here for additional data file
Genes (80): NEK7 TRMT61A PRDX5 FKBP5 WDR74 LAMTOR4 ZCCHC14 TP53INP2 IRS2 PUF60 INAFM2 KCTD18 SPIN1 RCSD1 MEGF9 PDK4 PHB1 B3GALT6 TIGD3 CYP1B1 PPM1B OAF SPATA6 BRD1 PRPF31 SKIC8 ZNF57 ACADVL CCNJL ZBTB9 SLMAP CDC37 DAAM2 SMAD7 TMEM141 SDE2 CIPC MAP2K1 DAPK1 ZCCHC10 HIGD1A PTPRS PHC2 DNAJA3 EDF1 TBL3 KRT10 FAM50A CACNB4 PLVAP KLF13 HMOX2 IL2RB PPIL4 MRPL28 ARFRP1 ERGIC1 FAM174A IRF8 ST14 KLF9 STK26 GZMB ENOPH1 CD1D PDE3B WRNIP1 POLR3H BEX4 DDX54 SEC23A RELL1 RABL6 ZSCAN25 MATK IREB2 TRAPPC8 SMAP2 TSR3 ZMYND11

Column: MSB-19-e11361-s005.xlsx-Dataset_EV5-Unnamed_2
Caption: the level of regulation (normalized delta beta values, Figs 1C and EV2B, and Datasets **EV5**)  Dataset EV5  Click here for additional data file
Genes (13): SPTBN1 NTRK3 GMDS RAB6B SMAP2 KIF25 NID1 ZBTB17 PRKCB PALLD GRM7 TNIP3 ELN

Column: MSB-19-e11361-s005.xlsx-Dataset_EV5-Unnamed_6
Caption: the level of regulation (normalized delta beta values, Figs 1C and EV2B, and Datasets **EV5**)  Dataset EV5  Click here for additional data file
Genes (5): DYNC1LI1 HDAC4 TBC1D15 HYOU1 CAPZB

Column: MSB-19-e11361-s005.xlsx-Dataset_EV5-Unnamed_18
Caption: the level of regulation (normalized delta beta values, Figs 1C and EV2B, and Datasets **EV5**)  Dataset EV5  Click here for additional data file
Genes (6): SCGB1D4 TRAPPC12 TBC1D17 POLA2 SYT1 DNAI1

Column: MSB-19-e11361-s005.xlsx-Dataset_EV5-Unnamed_22
Caption: the level of regulation (normalized delta beta values, Figs 1C and EV2B, and Datasets **EV5**)  Dataset EV5  Click here for additional data file
Genes (5): TBC1D22A TRIM26 F7 CERS4 ITPRIP

Column: MSB-19-e11361-s005.xlsx-Dataset_EV5-Unnamed_26
Caption: the level of regulation (normalized delta beta values, Figs 1C and EV2B, and Datasets **EV5**)  Dataset EV5  Click here for additional data file
Genes (10): SEPTIN9 CEP68 TMEM101 ARHGEF10L HOGA1 TNFRSF8 QTGAL RAB31 NFKBIL1 CABLES2

Column: MSB-19-e11361-s005.xlsx-Dataset_EV5-Unnamed_30
Caption: the level of regulation (normalized delta beta values, Figs 1C and EV2B, and Datasets **EV5**)  Dataset EV5  Click here for additional data file
Genes (11): CDH2 UFD1 RFC4 RFXANK FADS2 C1orf174 CTIF RPS9 BAHCC1 KNOP1 SPON1

Column: MSB-19-e11361-s005.xlsx-Dataset_EV5-Unnamed_34
Caption: the level of regulation (normalized delta beta values, Figs 1C and EV2B, and Datasets **EV5**)  Dataset EV5  Click here for additional data file
Genes (6): MANBA ANKRD44 WWC2 C1orf21 PRDM16 PIGY

Column: MSB-19-e11361-s005.xlsx-Dataset_EV5-Unnamed_38
Caption: the level of regulation (normalized delta beta values, Figs 1C and EV2B, and Datasets **EV5**)  Dataset EV5  Click here for additional data file
Genes (14): SLC12A5 SIN3B PCNX3 DAPK1 YWHAG BIRC7 NCAPG2 MALRD1 GAS7 RIMBP2 DCP2 HMCN1 KIF17 BCL7A

Column: MSB-19-e11361-s011.xlsx-Dataset_EV4-Unnamed_2
Caption: and when summarizing up‐ and downregulation events separately (Figs 1B and EV2A, and Datasets **[Link]**)  Dataset EV4  Click here for additional data file
Genes (23): ARID5B GSDMC MX1 PHOSPHO1 FKBP5 GPX1 GTPBP2 MPO PLSCR1 AIM2 HOXA9 IFIT3 GFI1 LAT PIEZO1 IRF7 PBXIP1 SEPTIN5 EPSTI1 SND1 SPNS1 PPFIBP2 NGF

Column: MSB-19-e11361-s011.xlsx-Dataset_EV4-Unnamed_6
Caption: and when summarizing up‐ and downregulation events separately (Figs 1B and EV2A, and Datasets **[Link]**)  Dataset EV4  Click here for additional data file
Genes (12): DRC8 TRIB1 BCL6 ADGRE3 CLEC4A ANXA11 CAMP PACSIN2 TRIO CYS1 SHCBP1L EEIG2

Column: MSB-19-e11361-s011.xlsx-Dataset_EV4-Unnamed_10
Caption: and when summarizing up‐ and downregulation events separately (Figs 1B and EV2A, and Datasets **[Link]**)  Dataset EV4  Click here for additional data file
Genes (52): SHKBP1 NFAT5 RUNX1 OAS3 OASL GTPBP2 IRF9 SPNS1 TLE3 CMPK2 SP100 TBCD IRF7 RPTOR D2HGDH CD38 GRB10 PLSCR1 GTF2E2 IFI27 USP18 PPFIBP2 SP110 OAS2 LAT MX1 PLAU FKBP5 ABCA1 PIEZO1 GLI1 FGFBP2 SP140 IMPDH1 TREX1 TRIM22 TACC2 IFIT3 PARP9 KREMEN1 BST2 CYSTM1 HOXA9 IFI44L PHOSPHO1 AIM2 RSAD2 ARID5B EPSTI1 TRIM34 PTPRA GPX1

Column: MSB-19-e11361-s011.xlsx-Dataset_EV4-Unnamed_14
Caption: and when summarizing up‐ and downregulation events separately (Figs 1B and EV2A, and Datasets **[Link]**)  Dataset EV4  Click here for additional data file
Genes (59): RSAD2 ADIPOR2 TRAF1 ROCK1 M1AP PACSIN2 RPRD1B EPSTI1 CDKL1 CREBBP CD55 RAP1GAP2 CMTM4 PLBD1 ITGB2 ANXA11 CAMP OAS1 FTCDNL1 GPR176 AQP8 EHD1 PLXNC1 VOPP1 KCNIP2 DDX60 BCL6 OAS2 BLCAP APOBR ADGRE3 PSMD1 EEIG2 ABCC2 TMEM131 CPNE2 ARHGAP10 WIPF1 ASAP1 STXBP6 QPCT DISC1 CD44 IL1RAP DRC8 CCDC146 PDE4D ARHGAP26 SFI1 SH3BP5L DOT1L SETD1B B3GNT8 TMPRSS2 TPPP3 FNBP1 ARMC9 CYS1 IL33R

Column: MSB-19-e11361-s011.xlsx-Dataset_EV4-Unnamed_18
Caption: and when summarizing up‐ and downregulation events separately (Figs 1B and EV2A, and Datasets **[Link]**)  Dataset EV4  Click here for additional data file
Genes (51): SP100 PSMB8 IRF7 PLSCR1 OAS3 GRB10 GTPBP2 DDX60 GABBR1 TAP1 OAS2 MX1 MOB2 HELZ2 IFI27 TRIM22 B2M ADAR IFITM1 KREMEN1 CMPK2 IFIH1 IFIT3 LGALS3BP STAT3 PARP12 TNK2 TYMP PARP14 EPSTI1 IFI44 PDE7A CIMAP1B TRIM34 RSAD2 PARP11 GTF2E2 IRF9 NLRC5 CYSTM1 USP18 PHRF1 PARP9 VRK2 RUNX1 BST2 IFI44L IFIT1 KLHDC7B SHKBP1 CLU

Column: MSB-19-e11361-s011.xlsx-Dataset_EV4-Unnamed_22
Caption: and when summarizing up‐ and downregulation events separately (Figs 1B and EV2A, and Datasets **[Link]**)  Dataset EV4  Click here for additional data file
Genes (67): XYLT1 TMEM72 CD44 ATP2B1 ERCC6 ARHGAP26 DNAH11 CYS1 TNFRSF8 CDK17 PRKAG2 ATP2B4 MSI2 TASP1 DOT1L TOX IRF2 CCDC146 CDC42BPB OAS1 SLC8B1 SERPINE2 CBY3 KLF12 TCF12 CELF2 GPR176 EEIG2 DCTN2 ITGB2 OASL RPRD1B APOBR UBE2E2 TAB1 KCNAB2 DRC8 GMDS STXBP6 FNBP1 EHD1 CETP PSMD1 RHOH PDE7B ARHGAP10 CPNE2 TLR4 STIMATE-MUSTN1 NAV2 TP63 PDE4D MAX ZCCHC2 MTURN PLXNC1 FAM53B ARMC9 APBB1IP KANK1 CMTM4 ANXA11 RAP1GAP2 NR1H3 CYFIP2 ARHGAP18 HNMT

Column: MSB-19-e11361-s011.xlsx-Dataset_EV4-Unnamed_26
Caption: and when summarizing up‐ and downregulation events separately (Figs 1B and EV2A, and Datasets **[Link]**)  Dataset EV4  Click here for additional data file
Genes (25): IFIT1 EPSTI1 RAB13 SPEF2 VRK2 FKBP5 IFIT3 GTF2E2 SHKBP1 PDE7A GRB10 B2M MX1 VMP1 SBNO2 BRD1 PPFIA1 SART1 PLSCR1 SP100 TUBGCP2 PPCS DDX60 RUNX1 IFI44L

Column: MSB-19-e11361-s011.xlsx-Dataset_EV4-Unnamed_30
Caption: and when summarizing up‐ and downregulation events separately (Figs 1B and EV2A, and Datasets **[Link]**)  Dataset EV4  Click here for additional data file
Genes (39): ABCC2 HLCS MSI2 CPNE2 VPS53 CPM EEIG2 KCNAB2 MTF1 DNAH11 AGK NR1H3 CELF2 KANK1 ST3GAL6 LDB2 ITGB2 ATP2B1 ZFHX3 HAL PTPRM GALNT18 OASL EEFSEC ATP2B4 CCDC146 BCR PSMD1 ZDHHC14 FOXN3 FAM53B DOT1L MTURN VAC14 NAV2 CMTM4 CYS1 BIN2 ZCCHC2
